Source: Rummagene, which extracts columns of genes from supplementary tables. Genes are given as human symbols even where the study used another organism, and not in the table's order.

Genes (6): COMT, DRD3, HTR1A, HTR2A, SLC6A4, TAAR1
Column: ijms-26-11325.nxml-Table_2-Gene_Receptor

Genes (7): BDNF, CRHR1, GABRA5, GRIN2A, HTR1A, NR3C1, TLR4
Column: ijms-26-11325.nxml-Table_12-Gene_Receptor

Paper: PMC12692731
